Paper: PMC13682683
Gene lists read by software from the paper's tables and supplementary files (Rummagene). Names were converted to human gene symbols, whatever the organism studied; row order is not kept.

Column: CBIC-27-e70562-s001.pdf-10-S22
Genes (6): C4A, C6, C5, PSMD1, C3, C2
